Source: Rummagene, which extracts columns of genes from supplementary tables. Genes are given as human symbols even where the study used another organism, and not in the table's order.

Genes (11): ARGLU1, DHX32, EFNA5, ETV6, KLHL8, NME7, P4HB, PTEN, RB1, RUNX1, TP53
Column: 12920_2019_Article_545.nxml--Gene
Caption: next searched for specific genes enriched for indels or structural variant breakpoints in the BRCA**1**  11 protein-coding genes show enrichment for indels/structural variant breakpoints in BRCA1/2-mutated tumorsRB1TP53PTENETV6RUNX1KLHL8P4HBNME7EFNA5ARGLU1DHX32

Paper: PMC6558765
